Paper: PMC9022881
Gene lists read by software from the paper's tables and supplementary files (Rummagene). Names were converted to human gene symbols, whatever the organism studied; row order is not kept.

Column: pone.0267356.s013.xlsx-OR_for_6_odorants-S2_Table_OR_screening_using_HEK293_cells_against_six_odorants_Fig_1
Caption: of the 412 ORs, we screened HEK293 cells against each of the 6 odorants (**S2 Table**)  OR screening using HEK293 cells against six odorants (Fig 1).(XLSX)  Click here for additional data file
Genes (369): OR10R2, OR5D14, OR10H5, OR51A2, OR2A4, OR9G9, OR2T27, OR2L13, OR51T1, OR5A1, OR51B5, OR1S2, OR2T11, OR6C4, OR10G9, OR52L1, OR6C1, OR4F5, OR6K3, OR13H1, OR10A3, OR4D1, OR51F1, OR1B1, OR5V1, OR1F1, OR4B1, OR56A3, OR7A17, OR2W3, OR7C2, OR2M4, OR5D16, OR10G4, OR52E2, OR5M8, OR5D18, OR4C12, OR2AT4, OR4F6, OR2T33, OR6J1, OR1A1, OR2B2, OR52J3, OR5H2, OR8I2, OR2A42, OR52I2, OR8K3, OR6A2, OR10K2, OR4D5, OR14K1, OR6C68, OR52D1, OR52K1, OR5A2, OR5D13, OR2S2, OR6T1, OR56B4, OR6V1, OR51G1, OR5M9, OR8A1, OR8B8, OR2AG1, OR4K14, OR4A5, OR12D3, OR5AR1, OR4K15, OR9A2, OR4C45, OR2Z1, OR10C1, OR1N1, OR51I1, OR1J1, OR5B12, OR13C4, OR4K17, OR51D1, OR4A16, OR9A4, OR3A3, OR7A10, OR52B4, OR1N2, OR4K2, OR10J1, OR2D2, OR1A2, OR5K1, OR6B1, OR6C75, OR2T3, OR2AE1, OR56A4, OR5B2, OR2L5, OR6K6, OR10G2, OR52K2, OR4S1, OR5AK2, OR5T1, OR1D2, OR51Q1, OR52N5, OR2T7, OR1L3, OR5C1, OR52N2, OR2T10, OR2A7, OR4K1, OR8B12, OR11L1, OR2A2, OR8G1, OR8K1, OR2M3, OR8U9, OR10V1, OR13C8, OR2L2, OR1G1, OR8B3, OR8U1, OR2T6, OR4C5, OR51L1, OR1M1, OR13C9, OR4F15, OR6C3, OR10K1, OR4X2, OR5AS1, OR2M2, OR4X1, OR1S1, OR5AU1, OR1L6, OR5K2, OR13D1, OR5T2, OR6M1, OR8D2, OR10G6, OR9I1, OR4P4, OR2A1, OR2J2, OR2T1, OR13C5, OR10Q1, OR7D4, OR2B3, OR51E2, OR2C3, OR2T29, OR4N5, OR2J3, OR52H1, OR11H4, OR4C15, OR1D4, OR5B21, OR6C65, OR52E6, OR4F21, OR2T2, OR8U3, OR10J5, OR10H3, OR4M1, OR8H2, OR13C3, OR7G3, OR5AC2, OR5F1, OR52A5, OR51S1, OR8K5, OR1E2, OR6S1, OR7G2, OR3A1, OR10X1, OR8G5, OR7G1, OR5H1, OR2L8, OR1J2, OR51B4, OR2G2, OR1C1, OR4C6, OR2B6, OR5P2, OR13F1, OR4A47, OR4K13, OR5M1, OR2T12, OR52E8, OR5M3, OR5W2, OR5J2, OR6C6, OR6X1, OR5P3, OR1J4, OR4D6, OR52W1, OR9G4, OR10A5, OR51B2, OR2L3, OR2M7, OR1E1, OR5M11, OR10A7, OR11H12, OR5AP2, OR10H2, OR51I2, OR2T8, OR7D2, OR8J3, OR4D2, OR51A4, OR6B3, OR14A2, OR6N1, OR6C70, OR5L2, OR2W1, OR9Q2, OR5B3, OR52B2, OR56B1, OR4D11, OR4C16, OR51B6, OR10S1, OR51E1, OR5B17, OR51V1, OR52B6, OR6Q1, OR52N1, OR8B2, OR6C2, OR10P1, OR52R1, OR2C1, OR6Y1, OR2D3, OR8H1, OR4Q3, OR8J1, OR7E24, OR2A5, OR11A1, OR8H3, OR52E4, OR2AJ1, OR4C11, OR2AG2, OR5K4, OR2T5, OR4F3, OR2H2, OR4E2, OR13A1, OR5H14, OR2T34, OR4F16, OR12D2, OR4N4, OR51M1, OR8D1, OR2G6, OR4D9, OR6C76, OR2H1, OR10W1, OR51G2, OR52I1, OR4C3, OR10G8, OR10A4, OR2F1, OR2A14, OR11G2, OR4S2, OR56A1, OR8U8, OR7A5, OR10Z1, OR10AG1, OR1I1, OR52M1, OR13C2, OR51A7, OR2T4, OR4A15, OR2A12, OR5H6, OR2K2, OR5M10, OR10G3, OR10H4, OR5L1, OR7C1, OR2AK2, OR8B4, OR4N2, OR4L1, OR5K3, OR9K2, OR10T2, OR4D10, OR5I1, OR6B2, OR5H15, OR13J1, OR1L4, OR4C46, OR2B11, OR5T3, OR3A2, OR6C74, OR11H6, OR1Q1, OR51F2, OR5AN1, OR2J1, OR9G1, OR9Q1, OR10A2, OR6N2, OR4F17, OR2F2, OR4F29, OR1K1, OR4C13, OR1L1, OR4M2, OR1D5, OR2A25, OR6F1, OR52A1, OR10AD1, OR2V2, OR10A6, OR10G7, OR10H1, OR1L8, OR8D4, OR11H1, OR6K2, OR2M5, OR2G3, OR13G1

Column: pone.0267356.s015.xlsx-Basal_activity-S4_Table_Background_basal_activity_of_412_ORs_expressed_in_HEK293_cells_related_to_Fig_5E; pone.0267356.s014.xlsx-4_cell_lines-S3_Table_OR_screening_using_four_cell_lines_against_an_odorant_mixture_Fig_2; pone.0267356.s014.xlsx-Sheet1-mock; pone.0267356.s014.xlsx-Sheet2-Unnamed_0; pone.0267356.s012.xlsx-Sequence-S1_Table_OR_sequences_used_in_this_study
Caption: background signal and identified other ORs with a high basal signal (Fig 5E and **S4 Table**)  Background basal activity of 412 ORs expressed in HEK293 cells (related to Fig 5E).(XLSX)  Click here for additional data file
Genes (398): OR5H14, OR5L1, OR10S1, OR8B12, OR5J2, OR11L1, OR51E2, OR2V2, OR5K4, OR7A10, TAAR5, OR10G3, OR1L8, OR7A5, OR7E24, OR2L2, OR4D6, TAAR9, OR10T2, OR2T4, OR10V1, OR2A7, OR2AK2, OR7D2, OR1L4, OR8D1, OR2M2, OR7G2, OR10W1, OR12D2, OR10G6, OR2G6, OR2J1, OR56B1, OR2L8, OR10D3, OR52A5, OR9A2, OR4K14, OR51M1, OR5D13, OR6C6, OR10G7, OR4L1, OR6A2, OR6C68, OR6B3, OR2AP1, OR4F15, OR1L3, OR8U3, OR51B2, OR4D1, OR9G1, OR51B6, OR52E8, OR3A3, OR6Y1, OR14J1, OR8J3, OR9G4, OR2A12, OR6K2, OR52B6, OR5B21, OR13C8, OR5M10, OR14I1, OR1K1, OR13H1, OR5T3, OR2A42, OR8H2, OR13C2, OR13C9, OR2A1, OR1I1, OR10J5, OR6T1, OR2C3, OR2L3, OR5AR1, TAAR1, OR2D2, OR2M3, OR5AC2, OR8H3, OR2T2, OR5K1, OR2H2, OR5D16, OR6B1, OR8J1, OR10H5, OR13A1, OR2T27, OR10H4, OR4F16, OR5M3, OR6Q1, OR4F17, OR11H6, OR52N5, OR6F1, OR10A2, OR8G5, OR4D2, OR1E1, OR2T11, OR1B1, OR5K3, OR6C4, OR14C36, OR4Q3, OR6C76, OR1C1, OR6C70, OR2T33, OR10AD1, OR8D2, OR2M4, OR2T29, OR4P4, OR5F1, OR4K15, OR8S1, OR10R2, OR2J3, OR4N2, OR51B5, OR4X2, OR7G1, OR8K3, OR10Q1, OR2G2, OR4K17, OR2B3, OR6C75, OR2T5, OR56A4, OR9G9, OR4A5, OR7A17, OR5M11, OR51G1, OR56A3, OR13J1, OR2T34, OR4C3, OR5H15, OR2B2, OR52L1, OR10A6, OR5AS1, OR51F2, OR2W3, OR52B4, OR4C12, OR6S1, OR3A2, OR52N2, OR10AG1, OR2A2, OR4C6, OR1N1, OR6C3, OR4C16, OR10A4, OR6K3, OR4X1, OR2M7, OR13G1, OR2AG2, OR1D2, OR4C46, OR8B3, OR52K1, OR11H2, OR4S2, OR8I2, OR13D1, OR2L5, OR4F29, OR5P3, OR5A1, OR10K1, OR52E6, OR52J3, OR6B2, OR5T2, OR2T7, OR11H12, OR2AE1, OR3A1, OR56A1, OR10H2, OR52E4, OR5D18, OR4Q2, OR11G2, OR2C1, OR2F2, OR4E2, OR4C45, OR10A3, OR4D5, OR7C2, OR5B3, OR9I1, OR51A7, OR52M1, OR51A4, OR2Z1, OR8D4, OR4A16, OR7D4, OR2A5, TAAR6, OR6J1, OR4M1, OR6V1, OR4D11, OR1N2, OR4K2, OR1F1, OR10K2, OR2T3, OR1A1, OR56B4, OR2S2, OR13C5, OR13C3, OR2T12, OR1M1, OR4C13, OR5P2, OR10C1, OR8K5, OR1Q1, OR51E1, OR2K2, OR4F6, OR2G3, OR1J2, OR51I2, OR2T8, OR10Z1, OR5C1, OR5W2, OR8U9, OR4S1, OR5B17, OR52N1, OR7C1, OR5M9, OR2Y1, OR2B11, OR8B8, OR2B6, OR51A2, OR52N4, OR4K3, OR52K2, OR2L13, OR4N4, OR52E1, OR52E5, OR4K13, OR2J2, OR51I1, OR2T6, OR6C1, OR4K5, OR4D9, OR10H1, OR2AJ1, OR8H1, OR10A5, OR14A2, OR13F1, OR10G2, OR11H7, OR5M1, OR4C15, OR4M2, OR5AN1, OR52W1, OR1E2, OR2M5, OR14A16, OR52A1, OR2T10, OR4A47, OR52I2, OR51V1, OR10G9, TAAR8, OR5V1, OR6X1, OR1L6, OR4K1, OR10J4, OR8B4, OR1J4, OR10J1, OR2A14, OR2AG1, OR5H2, OR10X1, OR4A15, OR52E2, OR4N5, OR52I1, OR7G3, OR2A4, OR5AK2, OR9A4, OR4F3, OR1L1, OR51L1, OR14L1, OR1J1, OR51Q1, OR2AT4, OR6C74, OR5D14, OR5H1, OR10A7, OR5B12, OR2W1, OR1D4, OR9Q1, OR52D1, OR51S1, OR5AP2, OR51T1, OR12D3, OR5A2, OR11H4, OR5AU1, OR6C2, OR5K2, OR10H3, OR1D5, OR6N1, OR2D3, OR2H1, OR4C11, TAAR2, OR2T1, OR52B2, OR5H6, OR4F21, OR5B2, OR8B2, OR51G2, OR5L2, OR1S1, OR51B4, OR5I1, OR6K6, OR10P1, OR4D10, OR4F5, OR1S2, OR11H1, OR6P1, OR4B1, OR8U8, OR14K1, OR8U1, OR8K1, OR8G1, OR5AL1, OR6N2, OR5M8, OR52R1, OR51D1, OR4C5, OR11A1, OR9K2, OR1A2, OR8A1, OR52H1, OR6M1, OR1G1, OR10G8, OR56A5, OR9Q2, OR5T1, OR2F1, OR6C65, OR51F1, OR2T35, OR10G4, OR2V1, OR13C4, OR2A25
